Paper: PMC8440088
Gene lists read by software from the paper's tables and supplementary files (Rummagene). Names were converted to human gene symbols, whatever the organism studied; row order is not kept.

Column: JO2021-3336770.nxml--TLR
Caption: monocytes; CCL2, CD68, and IL10 in TAM cells; and NOS2 in M1 macrophages (see **Table 3**)  Correlation analysis between TLR3 and gene biomarkers of immune cells in KIRC (TIMER)CorCD8+ T-cellsCD8BT-cells (general)CD3ECD2B-cellsCD79AMonocyteCD115 (CSF1R)TAMCD68IL10M1 macrophagesIRF5COX2 (PTGS2)M2 macrophagesVSIG4MS4A4ANeutrophilsCD11b (ITGAM)CCR7Natural killer cellsKIR2DL3KIR2DL4KIR3DL1KIR3DL2KIR3DL3KIR2DS4Dendritic cellsHLA-DQB1HLA-DRAHLA-DPA1BDCA-1 (CD1C)BDCA-4 (NRP1)CD11c (ITGAX)Th1STAT4STAT1IFN-g (IFNG)TNF-a (TNF)Th2STAT6STAT5AIL13TfhIL21Th17IL17ATregCCR8STAT5BTGFb (TGFB1)T-cell exhaustionCTLA4LAG3TIM-3 (HAVCR2)GZMB
Genes (10): TLR5, TLR10, TLR7, TLR4, TLR1, TLR8, TLR2, TLR6, TLR9, TLR3

Column: JO2021-3336770.nxml--Description
Genes (32): LAG3, KIR2DL4, STAT4, STAT5A, CD68, STAT5B, IL10, KIR2DL3, KIR3DL3, IL21, HLA-DRA, IL13, KIR3DL1, MS4A4A, IL17A, CD3E, STAT6, CTLA4, CD8B, STIM1, KIR3DL2, VSIG4, CD2, GZMB, CCR8, STAT1, CCR7, KIR2DS4, CD79A, IRF5, HLA-DQB1, HLA-DPA1
